Paper: PMC2972666
Gene lists read by software from the paper's tables and supplementary files (Rummagene). Names were converted to human gene symbols, whatever the organism studied; row order is not kept.

Column: ncomms1033-s3.xls-Sheet1-Unnamed_1
Caption: Supplementary Data 2List of National Research Council driver genes
Genes (109): ABL2 ACO2 AKAP6 AKAP9 ANAPC5 ANXA1 APC APC2 ATM ATR ATRX AURKB BCAR1 BCL11A BIRC6 BRCA1 BRCA2 CDH1 CDKN2A CENPE CFH CHUK COL11A1 COL7A1 CSF1R CSNK1A1 CTNNB1 DAPK1 DBN1 DDX18 DDX3X EGFR ELP2 EPHA8 EPHB3 ERBB2 ERBB4 FBXW7 FGFR2 FGFR4 FLNB FLT1 FUS GRIN2A GSN HDAC4 HRAS HSPA4 HUWE1 IKBKB IL6R IRAK1 ITGB2 KCNA5 KIT KRAS LYN MAPK13 MAST2 MED14 MET MRE11 MSH2 MYH9 MYO3A NCOA6 NFKB1 NFKBIA NLE1 NLRP1 NPR1 NRAS PARP1 PDE4D PDGFRB PIK3CA PLCG1 PPFIBP2 PPP1R12A PPP2R5C PRKAA2 PTCH1 PTEN PTPN12 PTPN13 PTPRC RAC2 RB1 RFC4 RNF113A SF1 SMAD4 SMC2 SPEN STAT1 SUV39H2 TAF1 TBK1 TEK TOP1 TOP2B TP53 TRAF2 TRIM24 TRIO TSN TTN TYK2 ZNF350
